Source: Rummagene, which extracts columns of genes from supplementary tables. Genes are given as human symbols even where the study used another organism, and not in the table's order.

Genes (9): ARRB1, CFTR, CTRC, FTO, GIPR, GLP1R, PRSS1, SPINK1, TCF7L2
Column: main.nxml-Table_1-Gene

Paper: PMC12596976
